Paper: PMC6688210
Source: Rummagene, which extracts columns of genes from supplementary tables. Genes are given as human symbols even where the study used another organism, and not in the table's order.

Column: 13072_2019_296_MOESM1_ESM.xls-Table_S1-UCSC_RefGene_Name
Caption: To better understand the basis of PlaNET’s ethnicity prediction, we examined the **1**  Additional file 1: Table S1. Ethnicity-predictive HM450K sites. A list of all PlaNET’s 1860 automatically-selected ethnicity-predictive HM450K sites. Table S2. PlaNET’s cohort-specific ethnicity classification performance. PlaNET’s classification performance described across cohorts, assessed using LODOCV. Table S3. PlaNET’s ethnicity classification performance described by class. PlaNET’s classification performance described across ethnicity groups, assessed using LODOCV. Table S4. Sample metadata. A table of sample-specific information. Table S5. PE linear modeling results while adjusting for predicted ethnicity. Results containing 651 PE-associated sites from linear modeling while adjusting for predicted ethnicity. Table S6. PE linear modeling results in Caucasian cohort. Results containing 359 PE-associated sites from linear modeling in Caucasian-only samples. Table S7. GO enrichment analysis results. GO terms specifically enriched based on the 651 PE-associated sites obtained from linear modeling
Genes (545): A4GALT, AAK1, ABRAXAS2, ACAP3, ACSM1, ADAM10, ADAM17, ADAMTS18, ADARB2, ADAT1, ADCY5, ADGRD1, ADGRL2, ADRA1D, AGPAT4, AGXT, AHCY, AHNAK2, AHRR, AIFM2, AIG1, AIRIM, AJAP1, AKAP12, AKAP8, ALG14, ANKRD13A, ANKRD27, ANKRD34A, AOPEP, APOC3, ARHGAP20, ARHGAP22, ARHGAP23, ARID3A, ARPC3, ARX, ASB1, ASCC1, ASPNAT, ASPSCR1, ATAT1, ATP10D, ATP2C2, BAK1, BIN3, BOP1, BRD1, BRD3OS, BRD4, BRICD5, BRIP1, BST1, BTBD3, C12orf76, C1orf198, C2orf81, C4BPA, CACNA2D3, CACNG3, CACNG4, CAPN15, CAPN8, CAPS2, CAPZB, CARS2, CBFA2T3, CCDC183, CCDC85C, CCDC86, CCDC88B, CCSER1, CCT5, CD22, CD80, CD81, CDC42BPB, CDC5L, CDH8, CDK19, CEP112, CEP72, CERCAM, CFAP298, CFAP91, CGNL1, CHAF1B, CHCHD6, CHDH, CHMP7, CIAO3, CIMIP5, CIT, CLASRP, CLEC1A, CLIP3, CLK3, CLN6, CLPP, CLYBL, CMC1, CMTM8, COL23A1, COL26A1, COL4A1, COL9A3, COQ8A, COXFA4L2, CPAMD8, CPNE4, CRIM1, CSMD1, CWC25, CYB5R2, CYB5R3, CYP1A1, CYP2F1, CYRIA, DAAM2, DAP, DAPK3, DBNDD1, DDX56, DEFB135, DENND3, DHX37, DHX58, DIP2C, DIPK1B, DIXDC1, DLGAP2, DMRTB1, DNASE1L3, DOK2, DPP9, DRD5, DSCAM, DUSP12, EBF3, EEF2K, EFCAB11, EFR3A, EGLN1, EGR2, EHD4, EIF3G, ELAVL1, ENPP6, ENTREP2, EPB41L1, EPHA2, EPS8L2, ESPNL, ESRRG, ESYT2, ESYT3, ETV6, EVPLL, EXOC4, FAM120B, FAM124A, FAM161A, FAM20C, FAM219B, FASN, FAT1, FBRSL1, FBXO40, FGF22, FGF9, FHAD1, FHIP2A, FIGLA, FILIP1, FMN2, FMOD, FOXK1, FOXQ1, FPR1, FPR2, FYCO1, GABRB1, GABRP, GALNS, GALNT18, GALNT9, GATA4, GCHFR, GCNT4, GGT7, GJA3, GLDC, GLIS1, GMDS, GNG7, GNL2, GOLIM4, GP1BA, GPC4, GPR45, GPSM1, GRAMD4, GRM4, GTF3A, GTF3C6, GXYLT2, GYG1, HADHA, HAS1, HCN1, HDAC4, HDDC2, HECTD3, HECW1, HEXD, HHLA2, HID1, HJURP, HKDC1, HLA-DPA1, HLA-DPB1, HPR, HS6ST3, HSD17B2, HTR1E, IAH1, IFFO2, IFITM3, IL17D, IL38, IL6, INPP5A, INPP5E, INTS6L, IRAK2, ITIH2, ITIH3, IVL, JAGN1, JPH3, JSRP1, KBTBD7, KCNJ6, KCNN4, KCNU1, KCNV2, KIAA0319L, KIAA0753, KIF11, KLHDC10, KRI1, KRT38, KRTAP3-3, LARP1B, LGALS1, LHFPL6, LHX5, LIMS1, LIN28A, LIPE, LMF1, LMTK2, LMX1B, LONRF1, LRP4, LRRC58, LRRC59, LRRC8B, LRRC8E, LRRTM4, LVRN, MACF1, MAFB, MAN1B1, MAN2B1, MAOA, MAP2K7, MAP3K6, MBD3, MCF2L, MEGF11, MEGF8, MEP1B, METTL24, METTL27, MFHAS1, MGAT5, MGAT5B, MMEL1, MOB3C, MORN1, MPZL3, MRAP2, MRPL15, MRPL28, MT1G, MTARC2, MUC2, MUC5B, MYBPH, MYO10, MYO15A, MYOM2, MYRIP, NAALAD2, NADSYN1, NAGA, NAPRT, NAV2, NCAN, NCAPG2, NDST2, NDUFS8, NEDD9, NEUROD1, NKX3-2, NLRC5, NLRP6, NMNAT3, NMT1, NOTCH4, NPLOC4, NRBP2, NRXN3, NSMCE1, NT5E, NXN, OLFML2A, OR10H1, OR2B11, OR2V2, OR2W3, OR4C16, OR5P3, OVCH2, OVGP1, P2RX7, PARVA, PCDH12, PCF11, PCNX1, PDCD1LG2, PDE7B, PDX1, PDZD4, PEAK3, PEX14, PGGHG, PGK1, PHETA1, PHLDA1, PHLDB3, PIEZO2, PIWIL1, PKD2, PLAC9, PLD5, PLEKHA2, PLXNA1, PLXNB2, PLXNC1, PM20D1, PMF1, POLD3, POLRMT, PP2D1, PRAG1, PRKX, PRRX2, PSKH1, PSTPIP1, PTCHD4, PTGER1, PTGER2, PTGFRN, PTPRG, PTS, PWP1, PXDN, QPRT, QTGAL, RAB11B, RAB36, RAC3, RASAL1, RBM43, RCVRN, RFLNB, RHOXF1, RIN2, RIN3, RNASET2, RNF213, RNF222, ROCK2, RPL27A, RPL39, RPS16, RPS6KA2, RRM2, RRP1B, RUNX3, RYR3, SAMD11, SAMD12, SBNO2, SCGN, SCHIP1, SCIN, SCML4, SDC2, SDK1, SDK2, SEC22B, SEC24D, SEMA4B, SEMA5B, SERINC5, SFSWAP, SFTA2, SGPP2, SGTA, SH2B2, SH2B3, SH3BP4, SH3PXD2B, SHANK2, SHF, SHISA2, SHISA7, SHROOM2, SIGLEC16, SIGLEC5, SKIDA1, SLC12A7, SLC16A2, SLC19A1, SLC1A7, SLC25A1, SLC35A5, SLC37A1, SLC6A19, SLC9A3, SLCO4A1, SMAD3, SMAD7, SMCHD1, SND1, SNED1, SNTB1, SNTG2, SOBP, SORCS2, SORL1, SOS1, SPEN, SPIRE2, SPMIP10, SPP2, SPPL3, SPRR2D, SPSB4, SPTB, ST8SIA1, STAC2, STC2, STK10, STX11, SYCP3, SYNDIG1L, SYT17, SYT6, TACR3, TAFA5, TBC1D16, TBC1D4, TBCD, TEAD1, TEKT5, TESK1, TESK2, TESPA1, TGM7, THBS1, THBS2, THOP1, THUMPD1, TICAM1, TKFC, TLL1, TLR6, TMCC2, TMEFF2, TMEM163, TNFSF8, TNS1, TNS4, TNXB, TPSD1, TRAK1, TRIM26, TRIM40, TRIML2, TRPC1, TRPV3, TSBP1, TSPAN10, TSPEAR, TSSK4, TUBB2A, TWSG1, UAP1L1, UNC13B, UNKL, VIT, VSIG10L, VWCE, WDR27, WDR90, WLS, WNT10A, WNT3A, WNT5A, WRAP73, WTIP, XKR6, XPO4, XXYLT1, XYLT1, YPEL2, ZBED4, ZBTB7C, ZCCHC14, ZDHHC11, ZHX2, ZNF251, ZNF285, ZNF396, ZNF546, ZNF560, ZNF763, ZNF787, ZNF79, ZNRF2, ZYG11B

Column: 13072_2019_296_MOESM1_ESM.xls-Table_S2-Cohort; 13072_2019_296_MOESM1_ESM.xls-Table_S3-Cohort
Genes (5): C2, C3, C4A, C5, C6

Column: 13072_2019_296_MOESM1_ESM.xls-Table_S5-Closest_TSS_gene_name
Genes (452): A2ML1, ABCA13, ABLIM2, ACOX3, ADAM12, ADAMTS6, ADCY4, ADCY8, ADCYAP1, ADGRF1, ADHFE1, AGPAT4, ALAD, ALKAL2, ALX4, AMBRA1, AMN1, AMZ1, ANKDD1A, ANKRD13A, ANKRD52, ANO6, AP4E1, APOL4, ARHGEF16, ARHGEF4, ARID3A, ART4, ASAP1, ATP5MC3, BAIAP2L1, BARHL2, BCL6, BET1, BTBD3, BTG3, BUB1B, C10orf90, C11orf16, C2, C22orf31, C2orf72, CAB39L, CACNA1C, CALD1, CALML3, CAMK1, CAMSAP3, CASR, CBLN1, CCDC185, CCDC81, CCDC9B, CCL27, CD200, CD38, CD47, CEBPA, CEP41, CGA, CHSY1, CLDN7, CLEC2L, CLIP4, CLMN, CLN8, CLXN, CMIP, CNR2, COL17A1, CORO1C, CPPED1, CRACD, CREB1, CSF1R, CSF3R, CSGALNACT1, CSRNP1, CTAGE1, CTRC, CTXN3, CUX1, CYP11A1, DACT2, DAW1, DCDC1, DDR1, DENND2D, DEPDC1B, DEPP1, DGCR8, DHX32, DIAPH3, DLC1, DLG5, DMRT3, DMRTA2, DNAJC6, DNASE1L3, DPP6, DQX1, DUSP1, DUSP16, DUSP5, EBF2, EBF3, EDNRB, EGFR, EIF4H, ENPP2, EOMES, EPAS1, EPHA1, EPHA2, EPS8L2, ERG28, ERGIC1, ERICH1, ERLN, ERN1, ERRFI1, ETS1, ETV5, EVX2, EXTL2, FAM110A, FAM3B, FAP, FBLN1, FBN2, FGF2, FHIP2B, FHL2, FJX1, FLNB, FLT4, FMNL2, FN1, FNIP2, FOS, FOXA1, FOXB1, FOXD1, FOXG1, FOXP1, FRMD6, FRZB, FSTL1, GAB1, GALM, GALNT18, GALNT2, GAS7, GATA3, GBA3, GDPD5, GJA3, GLDN, GNA12, GPC6, GPD1L, GPR39, GRHL1, GRIP2, GSE1, GUCA2A, H1-6, H3-4, HDAC4, HDGFL1, HECW1, HES1, HK1, HLX, HOXD13, HOXD3, HS3ST1, HS3ST3A1, HSD17B8, HSD3B1, HTR1D, HTR4, IDH2, IER5L, IFFO2, IFITM3, IGF2BP2, IL12A, IL1R2, IL22RA2, IMPG1, INHBA, INSIG1, INSYN2A, IQCE, IRAG1, IRF8, ISM2, ITCH, ITPRID2, ITPRIP, JADE1, JUNB, KAZALD1, KCNB1, KCND2, KDM7A, KIAA1614, KLF5, KLHL29, KMT2E, KRT15, KRT39, KRT7, KRT80, KRT86, LAPTM4A, LGALS8, LHX9, LIFR, LIMCH1, LIMS2, LMNA, LNPEP, LOC728743, LRP5, LRRC4C, LRRFIP1, LTF, MAB21L3, MAFK, MAN1C1, MARCHF11, MARCKS, MB21D2, MBNL2, MED13L, MEDAG, MEIS1, MEIS2, METTL24, MFHAS1, MGAT3, MLLT1, MOB3A, MORC3, MSH4, MSI2, MTA1, MTMR10, MTUS1, MYO7A, NACC2, NAGLU, NCF4, NCK2, NCOR2, NDRG1, NEBL, NFKBIZ, NKX2-3, NKX2-6, NPAT, NPB, NPC1, NR3C1, NR4A2, NRN1, NRXN2, NUP160, OBSL1, OCA2, ODAPH, OLIG3, OTOP1, OTULIN, PAPPA2, PAQR8, PARD6B, PAX3, PAX6, PCDHA13, PCDHB13, PDGFRA, PDLIM2, PDPN, PDX1, PGRMC2, PHC2, PHLDA3, PHYHIP, PIGS, PIK3AP1, PIM1, PITRM1, PKDCC, PKIG, PKNOX2, PKP2, PLEC, PLGRKT, PMEL, PML, PNMA2, POGLUT2, POLD3, POLE4, POPDC3, POU3F3, PPFIA1, PPIL2, PPP2CA, PRDM14, PRDM6, PSG8, PTPN14, PTPN3, PTPRK, PWWP2B, PXDN, PYM1, QSOX1, QTMAN, RAB5C, RAD1, RALGDS, RALYL, RASA3, RBPMS, RDH13, RERE, RGS20, RGS4, RHOJ, RILPL1, RIPPLY3, RNF175, RRBP1, RRM2B, SALL1, SAP30BP, SAPCD1, SATB2, SCCPDH, SCIN, SCOC, SDC1, SERINC5, SFSWAP, SFT2D3, SH3BP5, SHANK2, SIAH2, SIM2, SIPA1L2, SIX3, SLC11A1, SLC11A2, SLC16A12, SLC19A3, SLC30A2, SLC39A1, SLC39A10, SLC45A1, SLC45A4, SLC4A3, SLC5A12, SLC5A7, SLC6A5, SLC7A5, SLCO2A1, SLIT2, SLX9, SMARCB1, SMOC2, SOD3, SOX6, SP9, SPACA6, SPTLC3, SRPK2, SRPRB, ST3GAL1, ST3GAL4, STARD13, STK24, STK38L, STPG4, STRA8, STX1A, SYDE1, TAC1, TANK, TAP2, TBC1D1, TBC1D9, TBCD, TBR1, TBX4, TBXAS1, TBXT, TCF25, TDRP, TEAD3, TECR, TET3, TFAP2A, TGM1, TIMP3, TINAGL1, TMEM139, TMEM184A, TMEM242, TNFAIP1, TNFAIP8L2-SCNM1, TNFRSF11B, TNFSF18, TRAM2, TRIB3, TRIM29, TRIM36, TRIM8, TSPAN5, TSPAN8, TTC7A, TVP23A, TXNIP, TYRP1, UBE2E1, UBR5, USHBP1, VGLL4, VILL, VIT, VNN2, WBP1L, XIRP1, XYLT1, YPEL5, ZBTB20, ZBTB38, ZBTB4, ZFHX3, ZFP36L1, ZIC4, ZNF175, ZNF366, ZNF385A, ZNF395, ZNF727, ZNF783, ZP3

Column: 13072_2019_296_MOESM1_ESM.xls-Table_S7-Closest_TSS_gene_name
Genes (262): A2ML1, ACSL6, ADAM12, AJAP1, ALKAL2, ALX4, AMBRA1, AMN1, AMZ1, ANKDD1A, ANKRD52, ANO6, AP1G1, AP4E1, APOL4, ARHGEF4, ARID5A, ATP5MC3, BARHL2, BCL6, BET1, BSCL2, BUB1B, C10orf90, C11orf16, C2, C22orf31, CABLES1, CADPS, CALD1, CALML3, CAPNS1, CAST, CCDC81, CD38, CEBPA, CEP41, CFLAR, CGA, CHI3L2, CHSY1, CLEC2L, CLIP4, CMIP, COL17A1, CORO1C, CPPED1, CRACD, CREB1, CSF3R, CSRNP1, CTAGE1, CTBP2, CYP11A1, DAW1, DDR1, DENND2D, DEPP1, DGCR8, DHX32, DLG5, DNAJC6, DQX1, DRC9, DUSP5, EGFR, EIF4H, EN1, ENSA, EPAS1, EPHA1, EPHA2, EPS8L2, ERG28, ERGIC1, ERRFI1, EXTL2, FAM110A, FAM124B, FHIP2B, FLNB, FN1, FNIP2, FOXD1, FSTL1, GALM, GALNT18, GALNT2, GBX2, GDPD5, GGACT, GNA12, GPR132, GPR39, GRHL3, GRIP2, H1-6, HIPK4, HIVEP3, HK1, HOXA1, IDH2, IER5L, IFITM3, IGFBP2, IL1R2, INHBA, INSIG1, ITCH, ITPRIP, JADE1, JPH2, JUNB, KAZALD1, KCNIP2, KCP, KIAA1614, KLF5, KMT2E, KRT15, KRT86, LAPTM4A, LEP, LGALS8, LIMCH1, LIMS2, LMNA, LNPEP, LPP, LRRFIP1, LTF, MBNL2, MED30, MGAT3, MMP15, MNX1, MOB3A, MSH4, MSI2, MTMR10, MYO7A, NACC2, NCF4, NCOR2, NDRG1, NEBL, NEDD4, NFKBIZ, NPAT, NPB, NR2F2, NR3C1, NRN1, NRXN2, ODAPH, OLFML2A, OR52K2, OTULIN, PABPC3, PAPPA2, PARD6B, PCDH1, PCID2, PDLIM2, PDPN, PDX1, PEX14, PHLDA3, PHYHIP, PIK3AP1, PKM, PKP2, PLA2G4E, PLEKHA6, PMEL, PML, PNMA2, POLD3, PPFIA1, PSG11, PTPN3, PWWP2B, PXK, PXYLP1, PYM1, RAD1, RALGDS, RANBP3L, RBM47, RCBTB2, RDH13, RHOJ, RRBP1, RYBP, SAPCD1, SCOC, SERTAD4, SH3BP5, SIPA1L2, SIX3, SLC11A1, SLC11A2, SLC1A3, SLC20A2, SLC39A1, SLC45A1, SLC45A4, SLC75A1, SLC7A5, SLCO2A1, SLX9, SPACA6, SRGAP1, SRPRB, ST3GAL1, ST3GAL4, STARD13, STC2, STK24, STON1-GTF2A1L, STPG4, STRA8, SYDE1, TANK, TBCD, TBX4, TBXAS1, TCF25, TDRP, TEAD3, TENM4, TFAP2A, TGM1, TIMP3, TINAGL1, TMEM174, TNFAIP8L2-SCNM1, TRAM2, TRIB3, TRIM29, TRIM40, TRIM8, TVP23A, UBE2E1, UNC79, USHBP1, USP34, VILL, WBP1L, WRAP73, XIRP1, ZBTB4, ZFP36L1, ZFP42, ZFYVE28, ZHX2, ZNF175, ZNF385A, ZNF395, ZNF783, ZP3, ZSWIM4
